Source: Rummagene, which extracts columns of genes from supplementary tables. Genes are given as human symbols even where the study used another organism, and not in the table's order.

Genes (23): ALDH3B1 ALDH9A1 DDX3Y DPP4 EHD2 EIF1AY ESPL1 GGA2 IGFBP4 KDM5D MAOB PDCD11 PDZRN3 PML PNPLA4 POLG REEP4 RIN3 RPS4X RPS4Y1 SERPINE1 SORBS2 TRPM3
Column: pone.0004802.s004.xls-Sheet1-Unnamed_3
Caption: analysis (Student t-test, p<0.01) identified 26 differentially regulated transcripts in healthy glomeruli (Figure 2A, **Table S4A**)  A Differentially expressed genes between sexes in human healthy glomeruli. Gene expression values in healthy glomeruli of females (F) and males (M) were averaged to calculate the ratio (F/M), and the statistical significance was determined using Student's t-test. Only the genes with p value<0.01 were considered significant. B. Differentially expressed genes between sexes in human healthy kidney tubulointerstitium. Gene expression values in healthy tubuli of females and males were averaged to calculate the ratio (F/M), statistical significance was determined using Student's t-test. Only the genes with p value<0.01 were considered significant.(0.03 MB XLS)  Click here for additional data file

Genes (44): ACTR2 ALS2CL ARL3 BRPF1 CCPG1 CD164 CHD3 CRIPT DDX3Y EHD2 EIF1AY EIF3M ESPL1 G0S2 GSTM3 GUF1 HERC5 KCNK4 KDM5D MAF METTL9 NFATC4 NFU1 OAS1 OSBPL8 PAAF1 PNPLA4 PUDP RMND5A RNF130 RPS4Y1 RTN1 SEMA5A SF3B3 SPRING1 STS SYDE1 TAF6 TMX4 TNFRSF11B TOMM20 TOR1A WWOX ZRSR2
Column: pone.0004802.s004.xls-Sheet1-Unnamed_11

Genes (6): DDX3Y EIF1AY KDM5D KDM6A RPS4Y1 ZRSR2
Column: pone.0004802.s010.xls-Sheet1-Unnamed_1; pone.0004802.s010.xls-Sheet1-Unnamed_6
Caption: 8 differentially expressed transcripts in tubulointerstitial fraction between male and female under disease condition (**Table S10**)  The list of differentially expressed genes between sexes in human diseased kidney tubulointerstitium. Gene expression values in diseased tubuli of females and males were averaged to calculate the ratio (F/M). Statistical significance was determined by using the SAM test (FDR = 0%).(0.02 MB XLS)  Click here for additional data file

Genes (5): EIF1AY KDM5D KDM6A RPS4Y1 ZRSR2
Column: pone.0004802.s010.xls-Sheet1-Unnamed_12

Genes (22): BICD2 DCTN6 DDX3Y EIF1AY GATA2 HIC2 IL22RA1 IL3RA KDM5D KDM6A NLGN4Y PUDP RIMS3 RPS4Y1 SEC62 SLC16A7 SPINK1 STS TOX4 UBN1 XPO6 ZRSR2
Column: pone.0004802.s005.xls-Sheet1-Unnamed_3
Caption: p<0.01 when male samples were compared to female samples under disease condition (Figure 2A, **Table S5**)  Differentially expressed genes between sexes in human diseased kidney tubulointerstitium. Gene expression values in diseased tubuli of females and males were averaged to calculate the ratio (F/M), statistical significance was determined by Student's t-test. Only the genes with p value<0.01 were considered significant.(0.02 MB XLS)  Click here for additional data file

Genes (6): DDX3Y KDM5D MAF PUDP RPS4Y1 ZRSR2
Column: pone.0004802.s009.xls-B-Unnamed_1; pone.0004802.s009.xls-B-Unnamed_7
Caption: glomeruli between male and females and they all showed more than 2 fold change (**Table S9 A**)  Sheet A. The complete list of differentially expressed genes between sexes in human healthy glomeruli. Gene expression values in healthy glomeruli of females (F) and males (M) were averaged to calculate the ratio (F/M). Statistical significance was determined by using the SAM test (FDR = 0%). Sheet B. Differentially expressed genes between sexes in human healthy kidney tubulointerstitium. Gene expression values in healthy tubuli of females and males were averaged to calculate the ratio (F/M). Statistical significance was determined by using the SAM test (FDR = 0%).(0.02 MB XLS)  Click here for additional data file

Genes (34): AGPAT5 AK2 APTX CACNG4 CDK8 CKAP4 CTBP2 CXCL10 DIXDC1 EPRS1 GOSR2 HERC5 HMGB1 LRP3 LUC7L3 MAGI2 NFIC PAAF1 PMEPA1 PPP1R12A RHOBTB2 RPAP2 RPL14 RPL31 SEC23B SETD2 SNX19 SYNCRIP TAOK2 TMEM94 UPF1 WWTR1 XIAP ZNF609
Column: pone.0004802.s006.xls-Sheet1-Unnamed_2
Caption: transcripts in the glomeruli and 361 transcripts that were differentially expressed in the tubulointerstitium (**Table S6**)  A List of differentially expressed transcripts of healthy human female glomeruli of <49 vs. >50 years of age (n = 4/per group). Statistical significance was determined by Student's t-test (genes with p value<0.01) Ratio of gcRMA normalized relative mRNA expression levels (<50/>50) B. List of differentially expressed transcripts of healthy human female tubuli of <49 vs. >50 years of age (n = 4/per group). Statistical significance was determined by Student's t-test (genes with p value<0.01) Ratio of gcRMA normalized relative mRNA expression levels (<50/>50)(0.09 MB XLS)  Click here for additional data file

Genes (309): ACOX1 ACSL6 ADAM19 ADGRE2 ADGRV1 ADH1A AFDN AGPAT4 AHSP AKAP17A ALOX12B AMBN ANGEL2 ANKRD12 AQP6 ARHGAP24 ARID5B ARRB1 ARVCF ASH2L ATG14 ATN1 ATP10A ATP11A ATP1B3 ATP6AP2 B3GALT5 BDNF BIRC2 BMP6 BRINP2 BRSK2 C1QTNF3 CACNA1G CACNB1 CADM4 CAPN10 CAPN9 CBLC CCDC57 CCDC81 CCL16 CCL22 CCT8L2 CD1B CDADC1 CDC37L1 CDC5L CDK13 CDKN1C CDON CEBPD CHORDC1 CHRNA1 CHRNA5 CKAP5 CLCN4 CLCN6 CLDN18 CLEC5A CLIC1 CLOCK CLSTN2 CNNM2 CNOT8 COL5A3 CREB1 CREBL2 CSHL1 CST6 CTSV CYP2A6 CYRIB DDC DEFB126 DGKQ DIAPH1 DIAPH3 DNAJB5 DRD3 DSG3 EEF1AKMT3 EEF1G EGFR EIF2S2 ENDOD1 ENOX2 ESR1 ESR2 EXOC7 FABP7 FAM171A1 FANCA FAS FBXW10B FCGR1A FEZ2 FKRP FMO5 FNDC3A FNTB FOXE3 FSCN2 FZD8 GABRG3 GADD45A GALNT10 GEMIN8 GH1 GLP2R GLS GLUD2 GML GP2 GPR17 GPR19 GPR20 GPX5 GRIK3 GRIN2B GRM6 GSN GTF3C3 H4C8 HCN2 HHEX HLA-C HLA-DRB4 HMHB1 HRH4 IFNA2 IGL IGSF9B IKZF3 IL36G IL36RN ILRUN ING2 INPP5A INSR ITGA4 ITGB3 KCNK12 KCTD12 KCTD13 KIR3DL2 KLHL22 KLK2 KRT35 LMTK1 LMTK2 LRRC75B LTA LZTS1 MAGEA10 MAOB MAP2 MAP7 MAPK8IP2 MARF1 MBD2 MBTPS2 MC2R MCL1 MCM10 MDFIC MED12 MME MPPED1 MTSS1 MUC5AC MUC7 MYH7 MYO1E MYOZ2 NCAM2 NCBP1 NPBWR2 NPY2R NR2F1 NR5A1 NRG1 NSL1 OBP2A OLFM1 OLR1 OPRL1 OR2S2 P2RX7 PAK4 PAX9 PCDHA2 PCDHGA3 PCNX1 PDCD1LG2 PDE4C PFDN4 PHYH PIP5K1B PKM PKP4 PLA2G2D PLEC PLEK PNLIPRP2 PPM1H PPP1R12B PPP4R4 PPP6C PRG3 PRR3 PTGER3 PTPRN2 QKI RABGGTB RCN3 RFC1 RGS1 RGS14 RHD RHOH RNASE1 RNF103 RO60 RORB RPS14 RRAGB RRH RRP12 RTL6 RUBCNL RWDD3 RXRB SCD5 SCN2B SCUBE2 SDCCAG8 SERHL2 SERPINA1 SERPINC1 SGCA SH3GL3 SHROOM2 SIGLEC7 SIX2 SKIL SLC25A3 SLC25A44 SLC44A4 SLC4A4 SLC52A1 SMAD3 SMG6 SNAP23 SNTB1 SOX12 SPI1 SPOCK3 SRSF4 SRSF8 SRY ST3GAL6 STK4 STRN SYNDIG1 SYNE3 SYNJ2 TAAR2 TAS2R8 TBL2 TERF2 THBS1 TIPARP TLK1 TLL2 TMBIM6 TMCO6 TMEM259 TMPRSS2 TNFRSF25 TNFSF18 TNS3 TRA TRIM14 TRIM2 TRIO TRPA1 TRPM1 TRPM3 TSN TSPAN7 TXLNG UBAP1 UBE3A ULK4 VAV1 VCAN VIPR2 VPS37C WAPL WDHD1 WEE1 WNT7A ZBTB33 ZKSCAN8 ZMYND10 ZNF280A ZNF529 ZNF750
Column: pone.0004802.s006.xls-Sheet1-Unnamed_10

Paper: PMC2652077
